Paper: PMC8861044
Gene lists read by software from the paper's tables and supplementary files (Rummagene). Names were converted to human gene symbols, whatever the organism studied; row order is not kept.

Column: 41525_2022_284_MOESM2_ESM.xlsx-Supplementary_Table_9-Unnamed_8
Caption: A total of 22 families, including 20 trios, **1**  Supplementary Tables
Genes (150): ITGB5, RGPD3, RTTN, CCDC185, HMCN1, FAAP20, CHD6, POU2F1, SPTBN1, IRAG1, KIAA0408, RPGRIP1L, ZNF721, DSG1, PCNX2, UBR4, QSER1, CHD5, P2RX7, LRTM3, CYP2S1, RESF1, BNC2, IL33R, SBDS, ZNF292, SLC3A1, ZCCHC2, DPY19L4, DCHS2, SCN1A, ANKRD12, IL1R1, FSIP2, HMCN2, DDX60L, PLEKHN1, BHMT, CD36, OR6C6, TENM3, CC2D2B, PRKCQ, NOC4L, RNF183, ALOX15, RP1L1, S1PR4, FYCO1, IFT88, WNK2, MUC16, ZNF732, EPRS1, CSMD2, CEP250, TNS3, BRIP1, LEFTY2, KIF26A, DNAH7, PPIG, PKD1, SH3RF2, CDK10, MUC12, FCGBP, NXF1, FASTKD2, ANKRD1, LAMC2, RIGI, MAN2B2, WRN, ABCC12, KLHL21, TEK, DEFB132, IP6K3, NLRC4, MXRA8, ANAPC1, ACRBP, GALR3, TRPV4, ULK1, SYNE1, MYO15A, CEL, PSG6, ADAM9, BID, PLCE1, EYS, SMG7, DSPP, TTC27, VWDE, NEK3, DCHS1, ORM1, PCARE, ABCC2, SH3TC1, XIRP2, RANBP17, AMBP, TMOD4, APOBEC3B, HSPG2, ITPRID2, MGAM, DNAH5, ESRRB, AHNAK2, DNAH2, TTN, NEB, CABIN1, TOPBP1, SLC14A2, IFTAP, KMT2C, FCN2, ATG13, ASTN1, DCTN1, MUC19, NFXL1, ACSS1, COL10A1, MX1, CPED1, GEN1, CYP4F11, ABCC6, GRB10, OR6K3, GPR142, KRT15, EPC2, CPO, EXO1, MUC17, GRAMD1C, NARS1, PIGG, AARS1, DNAH9, OBSCN

Column: 41525_2022_284_MOESM2_ESM.xlsx-Supplementary_Table_10-Unnamed_18
Caption: A total of 22 families, including 20 trios, **1**  Supplementary Tables
Genes (19): PLXNA2, MMP16, SNTG1, OR5A2, STOM, TYW1, REG3A, ATF6, HAS2, PPP1R1C, SALL1, PLEKHD1, POU1F1, FOXA2, PSME4, ANKEF1, CADM2, LAMC2, DAP

Column: 41525_2022_284_MOESM2_ESM.xlsx-Supplementary_Table_10-Unnamed_19
Caption: A total of 22 families, including 20 trios, **1**  Supplementary Tables
Genes (19): HTR1F, NOS1AP, VGLL3, DAB2IP, SSTR4, TSPYL6, OR5A1, DNAH5, RIPK2, SNAP25, SMG7, DNAJC10, GALNT17, TSNARE1, PXDNL, LRRTM1, ZHX2, CCDC177, CAMK1G

Column: 41525_2022_284_MOESM2_ESM.xlsx-Supplementary_Table_10-Unnamed_45
Caption: A total of 22 families, including 20 trios, **1**  Supplementary Tables
Genes (7): NTRK2, CNTNAP4, AUTS2, CTNND2, SNAP25, CTNNA2, CADM2

Column: 41525_2022_284_MOESM2_ESM.xlsx-Supplementary_Table_13-Unnamed_10
Caption: A total of 22 families, including 20 trios, **1**  Supplementary Tables
Genes (47): RPGRIP1L, ZNF292, DEFB132, ITPRID2, PLCE1, EPC2, ANAPC1, KIF26A, KMT2C, NEB, GPR142, DNAH7, CC2D2B, AK5, RIMBP2, CHD5, SLC5A9, GRB10, NMNAT2, CDK10, CYP2S1, TEK, ZNF721, IFTAP, SCN1A, FCGBP, SPTBN1, CNTNAP4, SYNE1, CTNND2, GRAMD1C, ATG13, PCNX2, BRIP1, OR6C6, NEK3, RANBP17, SPTBN4, AUTS2, TENM3, QSER1, HMCN1, AARS1, XIRP2, ABCC12, SMG7, TRPV4

Column: 41525_2022_Article_284.nxml--Gene_s
Caption: diseases, (2) gene expression in the brain from GTEx and Human Protein Atlas data41, (**3**)  Candidate variants in putative ASD genes identified in affected individuals from the consanguineous ASD cohortDPY19L4TRPV4ATG13DNAH7PPP1R13BGRB10SRL, ADCY9GALR3RUNX1T1CHD5NOC4LSBDSADAM9QSER1SMG7SMG7, NMNAT2AK5TSNARE1, ADGRB1
Genes (15): GRB10, RUNX1T1, SBDS, DPY19L4, GALR3, PPP1R13B, CHD5, TRPV4, DNAH7, ATG13, NOC4L, ADAM9, AK5, QSER1, SMG7
